Paper: PMC11282153 (part 1 of 2)
Gene lists read by software from the paper's tables and supplementary files (Rummagene). Names were converted to human gene symbols, whatever the organism studied; row order is not kept.

Column: 11_2024_1901_MOESM3_ESM.xlsx-CTRL_vs_CTRL_TNFα_TGFβ1-Unnamed_0
Genes (1990): A3GALT2 AACS ABAT ABCA1 ABCA3 ABCG1 ABHD2 ABI2 ABLIM1 ABLIM2 ABLIM3 ABO ABRACL ABTB2 ACACB ACAP1 ACAT2 ACER2 ACHE ACKR4 ACLY ACOX1 ACSL5 ACSM3 ACSS2 ACTB ACTG1 ACTN1 ACTR1A ACTR1B ACTR3 ACVR2B ACVRL1 ADAM17 ADAM19 ADAM20 ADAMTS17 ADAMTS9 ADAMTSL2 ADAR ADAT2 ADCY2 ADCY7 ADGRG1 ADISSP ADNP ADORA2B ADRA1B ADRA1D ADRA2A ADRM1 ADTRP AEBP2 AFAP1 AFF3 AGAP5 AGPAT4 AGR3 AHCTF1 AHCYL2 AHI1 AHNAK2 AIFM2 AKAP12 AKAP5 AKAP9 AKNA AKR1C3 AKR7A3 ALDH1B1 ALDH2 ALDH6A1 ALOX15B AMD1 AMIGO2 AMOT AMPD2 AMY2B AMZ1 ANKHD1 ANKHD1-EIF4EBP3 ANKLE2 ANKRD22 ANKRD26 ANKRD28 ANKRD29 ANKRD33B ANKRD36C ANKRD42 ANKS4B ANO10 ANO6 ANO9 ANTXR2 ANXA2 ANXA4 ANXA5 ANXA7 ANXA8 AOAH AP3B2 AP5B1 AP5Z1 APAF1 APBA3 APEX2 APLF APOC1 APOE APOL2 APPL1 AQP1 AQP5 AQP6 AREG AREL1 ARF3 ARFGEF3 ARHGAP10 ARHGAP19 ARHGAP26 ARHGAP31 ARHGAP35 ARHGAP42 ARHGDIG ARHGEF10L ARHGEF18 ARHGEF2 ARHGEF28 ARID1A ARID3B ARID4A ARL14 ARL2BP ARL4A ARL4C ARL6IP5 ARL8B ARMCX5-GPRASP2 ARMH4 ARPC1B ARPC2 ARPC3 ARPC5 ARRB1 ARRB2 ARRDC2 ARRDC3 ARSI ARSJ ASAP2 ASCL2 ASH1L ASIC1 ASPHD2 ASPM ASXL1 ATF7IP2 ATG101 ATG13 ATG4C ATG7 ATOSA ATP10B ATP11A ATP13A3 ATP1B1 ATP2B1 ATP2B4 ATP2C1 ATP6V0D1 ATP6V0E1 ATP6V1B2 ATP6V1C1 ATP6V1D ATP7A ATP9A ATRNL1 ATRX ATXN2 AUH AZGP1 B2M B3GALT5 B3GLCT B3GNT5 B4GALT1 B4GALT6 B4GAT1 BACE2 BACH1 BAG1 BAIAP2L1 BAMBI BAZ2B BCAP31 BCAR1 BCAR3 BCL2L2 BCL3 BCLAF1 BEAN1 BHLHE40 BICDL1 BID BIRC2 BIRC3 BIVM BKGD BMAL2 BMP2 BMP6 BMPR2 BMX BNIP3L BOD1L1 BORA BPTF BRAF BRF1 BRI3 BRIP1 BRK1 BRWD1 BTBD7 BTN2A2 C14orf119 C1GALT1 C2CD5 C3 C3orf52 C5orf15 C9orf152 CA13 CAB39 CACNB1 CAD CADPS2 CALB2 CAMKMT CANT1 CAP1 CAPG CAPZA1 CARD11 CARF CARMIL1 CARMIL3 CASP4 CATSPER2 CAV1 CAV2 CAVIN1 CAVIN3 CBR3 CBS CC2D1A CCAR1 CCDC102A CCDC138 CCDC171 CCDC18 CCDC61 CCDC71L CCDC97 CCL2 CCL20 CCL24 CCL28 CCN1 CCNL1 CD151 CD24 CD276 CD302 CD46 CD55 CD58 CD59 CD63 CD74 CD82 CD83 CDA CDC42BPB CDC42EP4 CDC42SE1 CDCA7 CDCA7L CDH1 CDH2 CDH23 CDK10 CDK13 CDK18 CDK5RAP2 CDK5RAP3 CDKN1B CDKN2B CDKN2D CDON CDV3 CEACAM1 CELSR1 CENPC CENPM CEP152 CEP290 CEP43 CEP57L1 CEP72 CEP95 CES3 CETN2 CFAP69 CFL1 CGAS CHD1 CHD6 CHFR CHMP1A CHMP2B CHMP6 CHRNA3 CHST11 CHST15 CHST3 CILP2 CIMAP1B CITED4 CKAP4 CKB CLCC1 CLCF1 CLDN1 CLDN3 CLDN4 CLEC2L CLIC3 CLIC4 CLN5 CLTB CMC1 CMPK2 CMTM3 CMTR2 CNDP2 CNIH4 CNMD CNN3 CNNM1 CNOT12 CNOT2 CNOT6L CNPPD1 COBL COBLL1 COL12A1 COL16A1 COL22A1 COL4A1 COL4A2 COL5A3 COL6A1 COL6A2 COL8A2 COL9A2 COLGALT1 COMMD5 COQ10B CORO2B COXFA4L3 CPEB3 CPLX2 CPM CPSF6 CPT1A CPVL CREB3 CREBZF CRELD2 CRTAC1 CRYZ CRYZL1 CSF1 CSF2 CSNK1G2 CSPG4 CSPP1 CSRP1 CSRP2 CSTB CTBP2 CTNNB1 CTSA CTSE CTSS CTSZ CX3CL1 CXCL1 CXCL11 CXCL14 CXCL16 CXCL2 CXCL3 CXCL6 CXCL8 CXCR4 CXXC5 CYB561 CYB5R2 CYFIP1 CYFIP2 CYP27A1 CYP2C18 CYP2U1 CYP51A1 CYS1 CYSTM1 CYTH2 CYTH4 DAD1 DAG1 DAPL1 DAPP1 DBI DBN1 DBNL DCBLD2 DCP2 DCTD DDA1 DDIT4 DDX46 DDX60 DDX60L DEGS1 DEGS2 DELE1 DENND1C DEPDC7 DEPP1 DGKB DGKD DGKE DGKH DHCR24 DHCR7 DHODH DHRS3 DHRS7 DHRS7B DHTKD1 DHX15 DHX32 DHX58 DIO3 DIP2C DKC1 DKK1 DLG1 DMD DMRTA2 DNA2 DNAJA1 DNAJB2 DNAJB5 DNAJC10 DNAJC15 DNTTIP1 DOC2B DOHH DOK7 DONSON DPH5 DPYSL3 DRAM1 DRD1 DSC2 DSG3 DSTN DTWD1 DTX1 DTX3L DTX4 DUOX1 DUOX2 DUSP1 DUSP10 DUSP3 DUSP5 DUSP7 DYNC2I1 DYNC2LI1 DYNLT3 EBP ECE1 EDAR EDN1 EFNA3 EFNA5 EFNB2 EGFR EHBP1L1 EHD4 EIF1AD EIF3CL EIF4E2 EIF4E3 EIF4G2 ELAPOR1 ELF3 ELF4 ELK3 ELOVL1 ELOVL5 ELP4 EMC10 EMC4 EML4 EMP1 EMP3 EMSY ENGASE ENO1 ENPP2 ENPP3 ENPP6 ENTREP1 EP400 EPB41L4A EPDR1 EPHA4 EPHB3 EPHX3 EPS15 EPSTI1 ERAP1 ERBB2 ERCC6L ERCC8 EREG ERG28 ERI2 ERN2 ERO1A ERRFI1 ESPL1 ESRP2 ETNK1 ETS1 ETV1 ETV7 EVA1B EVX1 EXOC2 EXOC3L1 EXT1 EZH2 F2RL1 FAABTP FAAH2 FABP5 FADS1 FADS2 FAHD2A FAIM2 FAM107B FAM110B FAM131B FAM171A2 FAM177A1 FAM193A FAM222A FANCL FANCM FARP1 FARSB FAS FASTKD1 FAXDC2 FBXO9 FDFT1 FDPS FECH FERMT1 FGD6 FGF2 FGF20 FGF3 FGF8 FGFBP1 FHIT FIP1L1 FIZ1 FKBP10 FKBP1A FLNA FLRT3 FMNL3 FMO5 FMR1 FN1 FNBP4 FNDC3B FNDC4 FNTA FOLR1 FOXA3 FOXC2 FOXD3 FOXE1 FOXM1 FOXN3 FOXO1 FPGS FPGT-TNNI3K FRA10AC1 FRMD5 FRMD6 FRMD8 FRY FRYL FSTL3 FURIN FZD7 G6PD GALNT1 GALNT12 GALNT18 GAS2L3 GAS6 GASK1B GBP1 GBP4 GCH1 GCLM GCNT1 GDA GDF15 GET3 GFPT2 GGACT GGH GIGYF2 GJA3 GJB2 GJB3 GJB4 GJB6 GK GK5 GLA GLIPR2 GLMN GLP1R GLTP GLYR1 GM2A GNA15 GNAI2 GNAL GNB5 GNG5 GOLGA4 GOLGA7 GOLGA7B GOLGA8A GPAT4 GPC4 GPCPD1 GPER1 GPR137 GPR176 GPRIN1 GPRIN2 GPRIN3 GPX1 GPX2 GPX4 GPX8 GRB10 GRIN2A GRINA GSC2 GSDME GSE1 GSTM4 H2AX H3-3B H3-5 HACE1 HAPLN3 HAS2 HBEGF HDAC9 HDGF HECTD3 HECTD4 HELZ HGSNAT HHLA2 HIBCH HIP1 HIVEP1 HIVEP2 HMBOX1 HMGA1 HMGCR HMGCS1 HMOX1 HNRNPA2B1 HNRNPD HNRNPU HOMER3 HOOK1 HOXB5 HOXB8 HPSE HS1BP3 HSD17B12 HSD3B1 HSD3B7 HSPA4L HSPH1 HTATIP2 HYAL3 HYLS1 ICAM1 ICAM2 ICE2 ID4 IDH1 IDI1 IER5L IFFO2 IFI6 IFIH1 IFIT3 IFNAR1 IFNGR1 IFNGR2 IFNLR1 IFT57 IGFL4 IGSF3 IKBKE IKZF2 IKZF3 IKZF5 IL10RA IL13RA1 IL15 IL18R1 IL19 IL1A IL1B IL23A IL2RG IL32 IL34 IL4R IL6ST IL7R IMMP1L IMPDH1 INA INHBB INO80C INPPL1 INSC INTS2 INTS6L IP6K2 IPO13 IPO5 IQCJ-SCHIP1 IQSEC1 IRAK2 IRF1 IRF5 IRF8 IRX3 ISM1 ITGA1 ITGA2 ITGA3 ITGA5 ITGAM ITGAV ITGB1 ITGB5 ITGB6 ITGB8 ITIH5 ITPRIP ITPRIPL2 ITSN2 IVNS1ABP JAG1 JAK1 JARID2 JAZF1 JMY JOSD1 JOSD2 JPT2 JUN JUNB KANSL3 KANTR KAT6A KBTBD6 KCNAB2 KCNE3 KCNF1 KCNK1 KCNK9 KCNMB4 KCNQ1 KCTD11 KCTD13 KDELR3 KDM6A KHDC4 KIAA0930 KIAA1549L KIAA1958 KIF12 KIF15 KIF18B KIF1A KIF20B KIF3C KIFAP3 KLC3 KLF10 KLF4 KLF6 KLF7 KLHDC7A KLHDC7B KLHL31 KLHL5 KLHL8 KLK1 KLK7 KMT2C KNL1 KNTC1 KRIT1 KRT15 KRT16 KRT17 KRT19 KRT7 KRT86 L1CAM L3MBTL4 LACC1 LACTB LAD1 LAG3 LAMA3 LAMA4 LAMB3 LAMC1 LAMC2 LAMP2 LAMTOR1 LARGE1 LARP1 LARP6 LAYN LBH LCA5 LCORL LCP1 LDAF1 LDHA LDLR LDLRAD4 LEMD1 LGALS1 LGALS8 LGALS9 LGALS9B LGALS9C LHFPL2 LHX6 LIAS LIF LIMD1 LIMS1 LIX1L LMBRD2 LMO4 LOXL1 LPAR2 LPCAT2 LPGAT1 LPIN1 LPIN2 LPXN LRG1 LRIG1 LRPPRC LRRC1 LRRC49 LRRC59 LRRC8A LRSAM1 LSS LTBP1 LUC7L LUC7L2 LUC7L3 LY6E LYL1 LYN LYPD3 LYST LYZ MACC1 MAEA MAFF MAK MALL MALT1 MAMDC2 MAN1A1 MAOB MAP1B MAP1LC3B MAP2K1 MAP2K5 MAP2K6 MAP3K1 MAP3K21 MAP3K4 MAP3K6 MAP4 MAP4K4 MAP7D1 MAPK4 MAPK8IP1 MAPKAP1 MAPKAPK2 MAPKAPK5 MAPRE1 MARCHF2 MARCHF3 MARCHF6 MARCKS MARF1 MARK1 MARS1 MARS2 MATN2 MATR3 MBD5 MBLAC2 MBNL3 MBTD1 MCCC1 MCL1 MCOLN1 MDM2 MDM4 MDN1 MECOM MECP2 MED23 MEN1 MERTK MET METTL15 METTL8 MEX3D MFGE8 MFHAS1 MFSD12 MFSD8 MGAT4B MGAT5 MGST1 MICAL1 MICAL2 MICU3 MINDY2 MIS18BP1 MISP3 MKI67 MLXIP MLXIPL MMD MMP1 MMP10 MMP14 MMP28 MMP7 MMP9 MN1 MON2 MORC4 MOSPD2 MPHOSPH9 MPZL1 MPZL2 MRC2 MRE11 MRGPRE MRNIP MRPS25 MRPS5 MRRF MSANTD3 MSMO1 MSN MSX2 MTCL1 MTERF1 MTF2 MTHFR MTMR11 MTSS1 MTSS2 MTURN MTUS2 MUS81 MVD MVP MXRA5 MXRA7 MYB MYEF2 MYH15 MYL12A MYLIP MYO1D MYO1E MYO9A MYSM1 N4BP2L2 N4BP3 NAA16 NAA25 NAAA NAF1 NAGK NAGS NAPEPLD NAV2 NAV3 NCALD NCAPD3 NCEH1 NCK1 NCK2 NCOA7 NDRG4 NDUFAF2 NECAP2 NEDD4 NEDD4L NEDD9 NEK6 NEMP1 NES NET1 NEU3 NEURL1 NEURL3 NF1 NFAM1 NFAT5 NFATC3 NFATC4 NFE2L1 NFE2L2 NFE2L3 NFIA NFIB NFKB1 NFKB2 NFKBIA NFKBIB NFKBIE NFKBIZ NFXL1 NHS NIBAN1 NINJ1 NIPAL3 NIPSNAP2 NKTR NMI NNT NOCT NOP58 NOS1AP NOTCH2NLC NOTCH3 NOTUM NOX1 NOXO1 NPC1 NPDC1 NPIPB13 NPR1 NPR2 NPY4R2 NR0B2 NR1I2 NRAS NRBF2 NRBP1 NRCAM NRDE2 NRG1 NSD3 NSDHL NSUN7 NT5C1A NT5DC3 NT5E NTMT1 NTN4 NTNG2 NTPCR NUAK1 NUDT4 NUF2 NUP210 NUP214 NUTF2 NXT2 OAF OAS1 OAS2 OAS3 OASL OCIAD2 OGDH OLFM1 OLFML2A OPA3 OPTN ORMDL2 OSMR OVGP1 OXR1 OXTR P2RX6 P2RY2 P3H2 P4HA2 P4HA3 P4HTM PABIR1 PABIR2 PABPC1 PABPC4 PACRGL PAIP2B PAK1 PALS1 PAN3 PANX1 PAPOLA PAQR5 PARD3B PARP12 PARP14 PARP3 PARP8 PAXBP1 PBXIP1 PCBP4 PCCA PCED1B PCK1 PCK2 PCM1 PCOLCE2 PCSK6 PCSK9 PDCD4 PDCD6 PDE4B PDE4D PDE6D PDE8B PDGFA PDGFB PDIA2 PDIA6 PDIK1L PDK2 PDLIM4 PDLIM5 PDLIM7 PDS5B PDZRN3 PEA15 PELI2 PEPD PER2 PERP PFKFB3 PFKM PFN1 PGAM1 PGAP6 PGD PGGHG PGP PGPEP1 PGRMC2 PHACTR3 PHC3 PHF21A PHF3 PHIP PHLDB2 PHLPP1 PHOSPHO2 PHTF2 PI3 PI4K2A PIAS1 PIAS2 PIEZO1 PIGF PIK3CD PIK3IP1 PINK1 PIP4K2A PIP4K2C PIP5K1B PIR PITPNC1 PITPNM1 PITX3 PJA1 PKDCC PKIA PKIB PKP1 PKP4 PLA2G12A PLA2G2F PLA2G4C PLA2G6 PLAT PLAU PLCH1 PLD1 PLD2 PLEC PLEK2 PLEKHA6 PLEKHG1 PLEKHO2 PLPP1 PLS3 PLXNA1 PM20D2 PMAIP1 PMEL PMEPA1 PMP22 PNISR PNMA1 PNMA2 PNRC2 PODXL POGK POLG2 POLH POLQ POLR2K POM121 POMC POMGNT1 POMT2 PON2 POR POU4F1 PPARGC1B PPAT PPCDC PPFIBP2 PPIC PPID PPIP5K2 PPM1B PPM1L PPP1R12B PPP1R14D PPP1R7 PPP2CB PPP2R3C PPP3CA PPP4C PPWD1 PRDM1 PRDM8 PRELID1 PREPL PRKAB2 PRKACB PROM1 PROM2 PRP4K PRPF18 PRR15L PRSS1 PRSS12 PRSS2 PRSS3 PRXL2B PSAP PSAPL1 PSAT1 PSMA4 PSMA6 PSMB10 PSMC2 PSMC4 PSMD11 PSMD2 PSMD8 PSME1 PSME2 PSTPIP2 PTAFR PTBP2 PTBP3 PTCD3 PTGER4 PTGES PTK7 PTP4A2 PTPN4 PTPRJ PTPRM PTPRN2 PUM2 PUS7L PXDC1 PXK QPCT R3HDM4 RAB11A RAB11FIP4 RAB17 RAB26 RAB32 RAB35 RAB40B RAB4A RAB5B RAB7A RAB8A RAB8B RAB9A RABGAP1 RABIF RAC1 RAC2 RAD51AP1 RAD51B RAD51C RAET1L RAMP1 RAP1B RAP2B RAPGEF1 RAPGEF5 RAPH1 RASD2 RASEF RASGRF2 RASSF4 RASSF9 RAVER2 RAX RBBP6 RBBP8 RBM12B RBM14 RBM26 RBM33 RBM39 RBM4 RBP1 RCAN2 RCN1 RCOR3 RDH11 RECQL RELB RELCH REPIN1 REPS2 REV1 REV3L REXO5 RFLNA RFX5 RFXAP RGMB RGS9 RHBDF2 RHCG RHOB RHOC RHOQ RHOV RIC1 RIC8A RIOX1 RIPK2 RIPOR1 RMI1 RND1 RNF111 RNF128 RNF138 RNF144A RNF185 RNF19A RNF19B RNF207 RNF213 RNH1 RNPC3 RNPEPL1 ROBO1 RORC RPAIN RPP14 RPS6KA4 RPS6KC1 RPSA2 RRAD RRAS RSBN1 RSBN1L RTCB RTKN RTL8A RTL8C RTN4 RTN4R RTTN RUBCNL RUMY3 S100A10 S100A11 S100A16 S100A3 S100A4 S100A6 S100PBP S1PR2 SACK1B SATB1 SCAI SCAPER SCARA3 SCD SCEL SCMH1 SCN1B SCN4A SCNN1A SCNN1B SCYL2 SDC4 SDCBP2 SDR16C5 SEC14L2 SEC31B SEC61A1 SELENBP1 SELENOF SELENOK SELENOT SEMA3C SEMA4C SEMA5A SEMA7A SENP7 SEPTIN11 SERPINA1 SERPINA4 SERPINA5 SERPINB1 SERPINB2 SERPINB5 SERPINB7 SERPINB8 SERPINB9 SERPINE2 SETD5 SF1 SFN SFXN2 SFXN4 SGCB SGK1 SGMS2 SGPL1 SGPP2 SH2B3 SH2D3C SH2D4A SH3BGRL3 SH3BP5 SH3GLB1 SH3KBP1 SH3TC1 SHC2 SHFL SHH SHISA4 SHISA5 SHMT1 SHPRH SIDT2 SIK3 SIPA1L2 SIX5 SKAP1 SKIC3 SKIL SKOR2 SKP2 SLC13A5 SLC15A2 SLC16A10 SLC16A13 SLC16A3 SLC16A5 SLC22A23 SLC25A19 SLC25A27 SLC25A36 SLC25A37 SLC25A43 SLC27A4 SLC2A1 SLC2A12 SLC2A6 SLC31A2 SLC34A2 SLC35F2 SLC35F5 SLC35F6 SLC35H1 SLC38A11 SLC39A13 SLC41A2 SLC47A2 SLC4A1AP SLC4A4 SLC5A1 SLC5A2 SLC5A3 SLC5A6 SLC60A1 SLC66A3 SLC71A2 SLC7A4 SLC8B1 SLC9A2 SLC9A3 SLC9A7 SLC9D1 SLTM SMAD3 SMAD6 SMAD7 SMAD9 SMC4 SMIM10L2B SMIM29 SMIM3 SMOC1 SMOC2 SMTN SMURF1 SMYD2 SNAI2 SNAP23 SNCA SNRNP48 SNX10 SNX12 SNX13 SNX21 SNX27 SNX5 SNX6 SOCS1 SOCS2 SOD2 SORL1 SOX12 SP100 SP8 SPATA6 SPECC1 SPEN SPHK1 SPHK2 SPIB SPICE1 SPIRE2 SPNS2 SPON2 SPPL2A SPPL2B SPRYD3 SQLE SQOR SQSTM1 SREBF1 SREK1 SRPK1 SRPX2 SRRD SRRM1 SRRM2 SRSF1 SRSF10 SRSF11 SRSF4 SSBP3 SSR3 ST3GAL1 ST6GALNAC2 ST7L ST8SIA1 STAP2 STARD13 STARD3 STAT3 STAT5A STEAP1 STK10 STK17A STK17B STK39 STMN3 STOX2 STRADA STRADB STS STX11 STX16 STX1B STX3 STX4 STXBP6 SULT1B1 SULT1C2 SUSD1 SUSD6 SYBU SYDE1 SYDE2 SYNCRIP SYNGR2 SYNGR3 SYNPO SYT9 SYTL5 TAF1 TAF13 TAGLN2 TANK TAPBPL TAS2R3 TAS2R4 TAX1BP3 TBC1D10A TBC1D15 TBCB TCAF2 TCEANC2 TCERG1 TCF7L2 TCIM TDRD3 TDRD7 TDRD9 TECTA TENM4 TENT5C TES TESC TFCP2L1 TFE3 TFF1 TFPI TGFB1I1 TGFBR1 TGFBR3 TGFBRAP1 TGIF1 TGM2 THBD THBS1 THNSL1 THRA THSD1 TIAL1 TIGD1 TINAGL1 TJP1 TJP2 TK2 TLCD3A TLCD5 TLNRD1 TLR2 TLR3 TLR4 TLR5 TM2D2 TM4SF1 TM7SF2 TMC6 TMC7 TMCC1 TMCC3 TMCO6 TMEM102 TMEM132A TMEM145 TMEM14A TMEM151B TMEM154 TMEM161B TMEM176A TMEM200A TMEM205 TMEM219 TMEM35B TMEM37 TMEM50A TMEM63A TMEM8B TMEM92 TMEM94 TMF1 TMOD4 TMPO TMPRSS2 TMPRSS4 TMPRSS5 TMSB10 TMSB4X TMT1A TMTC2 TNC TNFAIP1 TNFAIP2 TNFAIP3 TNFAIP8 TNFRSF10A TNFRSF10B TNFRSF11A TNFRSF11B TNFRSF12A TNFRSF14 TNFRSF19 TNFRSF1B TNFRSF21 TNFRSF9 TNFSF10 TNFSF15 TNFSF4 TNIP1 TNIP2 TNKS TOGARAM1 TOLLIP TOMM34 TOMM70 TOP2A TOR1A TOX3 TP53I11 TP53INP2 TPBG TPD52L2 TPM3 TPM4 TPMT TPP2 TPRG1 TPRN TRADD TRAF1 TRAF2 TRAF3 TRAF5 TRAFD1 TRERF1 TRIB1 TRIM16 TRIM2 TRIM21 TRIM29 TRIM47 TRIM58 TRIM65 TRIP4 TRIR TRMT13 TRMT1L TRPM5 TRRAP TSC2 TSHZ1 TSPAN11 TSPAN15 TSPAN17 TSPAN2 TSPAN31 TSPAN6 TSPAN7 TTBK2 TTC17 TTC21B TTC22 TTC9 TTLL3 TUBA1A TUBA1C TUBB2A TUBB3 TUBB6 TUBGCP4 TUT4 TWF2 TXNRD1 TYK2 TYMP U2AF1 U2SURP UBA3 UBA7 UBAP2 UBASH3B UBE2E2 UBE2L6 UBE2Z UBL5 UBLCP1 UBN2 UBR2 UBR3 UBR5 UCHL5 UEVLD UGT1A10 UGT1A6 UNC13A UNC13B UNC13D UNC93A UPP1 UQCC1 URI1 USP3 USP40 USP48 UTY UXS1 VAMP3 VAMP8 VASP VCAM1 VCAN VCL VCP VDAC1 VEZT VHL VIM VIPR1 VLDLR VMP1 VNN1 VPS18 VPS33A VPS4B VRK1 VRK2 WARS1 WASF1 WDR1 WDR27 WDR43 WFDC10B WFDC3 WIPF1 WNT10A WNT4 WNT7A XAF1 XNDC1N XPO1 YBX2 YIF1A YIPF1 YIPF3 YJU2 YKT6 YLPM1 YME1L1 YWHAH YWHAZ ZBED2 ZBTB38 ZBTB46 ZC3H12A ZC3H6 ZDHHC2 ZDHHC3 ZEB2 ZFAND5 ZFC3H1 ZFP36L1 ZFP36L2 ZFYVE21 ZG16B ZHX2 ZKSCAN1 ZKSCAN8 ZMYM2 ZNF138 ZNF141 ZNF207 ZNF224 ZNF226 ZNF248 ZNF267 ZNF283 ZNF326 ZNF383 ZNF395 ZNF416 ZNF431 ZNF44 ZNF440 ZNF493 ZNF518A ZNF519 ZNF528 ZNF532 ZNF566 ZNF586 ZNF638 ZNF639 ZNF641 ZNF654 ZNF655 ZNF667 ZNF675 ZNF680 ZNF697 ZNF703 ZNF717 ZNF774 ZNF782 ZNF837 ZNF84 ZNF850 ZNF875 ZNF891 ZNF91 ZNG1F ZSCAN30 ZSWIM4

Column: 11_2024_1901_MOESM4_ESM.xlsx-CD_vs_CD_TNFα_TGFβ1-Unnamed_0
Genes (1967): AACS ABAT ABCA1 ABCA3 ABCB7 ABCB9 ABCG1 ABHD14A ABHD2 ABHD3 ABHD6 ABLIM1 ABLIM2 ABLIM3 ABRACL ABTB2 ACACB ACADSB ACAT1 ACAT2 ACER2 ACHE ACKR4 ACLY ACOT9 ACOX1 ACSL5 ACSM3 ACSS2 ACTG1 ACTN1 ACTR10 ACTR1A ACTR1B ACTR3 ACVR2B ACVRL1 ADAM17 ADAM19 ADAM9 ADAMTS17 ADAMTS9 ADAT2 ADCY10 ADGRA3 ADGRL1 ADISSP ADM ADORA2B ADPRM ADRA2A ADTRP AFAP1 AFDN AFG3L2 AGBL5 AGFG2 AGMO AGO2 AGR2 AGR3 AGRN AHCY AHCYL2 AHNAK2 AIFM2 AIFM3 AKAP1 AKAP10 AKAP12 AKAP5 AKR1B1 AKR7A3 ALDH18A1 ALDH1A1 ALDH1B1 ALDH6A1 ALDH9A1 ALKAL1 ALOX15B ALS2CL AMIGO2 AMOT AMPD2 AMPD3 AMZ1 ANGEL1 ANKH ANKLE2 ANKRD13D ANKRD22 ANKRD29 ANKRD33B ANKRD34A ANKRD37 ANKRD52 ANKRD54 ANKS4B ANO6 ANO9 ANP32E ANTXR2 ANXA2 ANXA3 ANXA4 ANXA5 ANXA7 ANXA9 AOAH AP3B2 AP5B1 AP5Z1 APEX1 APEX2 APIP APLF APOLD1 APP AQP1 AQP5 AQP6 AREG AREL1 ARF3 ARFGEF3 ARFRP1 ARHGAP12 ARHGAP19 ARHGAP24 ARHGAP26 ARHGAP29 ARHGAP31 ARHGAP35 ARHGAP42 ARHGAP44 ARHGDIG ARHGEF10L ARHGEF12 ARHGEF18 ARHGEF19 ARHGEF2 ARHGEF28 ARHGEF39 ARID1A ARID3B ARL14 ARL4A ARL4C ARL6IP5 ARL8B ARPC1B ARPC2 ARPC5 ARPP19 ARRB1 ARRB2 ARRDC4 ARSJ ASAP2 ASB13 ASCL2 ASIC1 ASPHD2 ATAD2 ATF7IP2 ATG16L1 ATG5 ATG7 ATL2 ATL3 ATOSA ATP10B ATP10D ATP1B3 ATP2B1 ATP2B4 ATP2C1 ATP5F1B ATP5MC2 ATP6V0D1 ATP6V1C1 ATP9A ATPAF1 ATPAF2 ATXN1 ATXN10 AUTS2 AXIN2 AZGP1 B2M B3GLCT B3GNT5 B4GALNT3 B4GALT1 B4GALT6 B4GAT1 BACH1 BAG1 BAIAP2L1 BAMBI BAZ1A BBLN BCL2L14 BCL2L2 BCL3 BCL7A BEAN1 BHLHE40 BICDL1 BICDL2 BID BIN1 BIRC2 BIRC3 BIVM BMAL2 BMP2 BMP6 BMP7 BMPR2 BPGM BRIX1 BRME1 BRMS1 BTBD19 BTC BTN2A2 C14orf93 C15orf61 C19orf44 C1QBP C1orf174 C1orf198 C1orf21 C2CD4A C3 C3orf18 C3orf52 C3orf70 C4BPB C5 C5orf15 C9orf152 CA8 CA9 CAB39 CABLES1 CACNB1 CACNG4 CADM1 CALB2 CAMKK1 CAMTA1 CANT1 CAP1 CAPG CAPN2 CAPN5 CAPN8 CAPRIN1 CAPRIN2 CAPZA1 CARD11 CARMIL3 CASKIN2 CASP4 CASP8 CAV2 CAVIN1 CAVIN3 CBLN3 CC2D1A CC2D1B CCDC110 CCDC117 CCDC122 CCDC159 CCDC25 CCDC50 CCDC71L CCDC85C CCDC86 CCDC93 CCDC97 CCDC9B CCL2 CCL20 CCL24 CCN1 CCN2 CCNB1IP1 CCND1 CCND2 CCNG1 CCZ1 CD151 CD24 CD276 CD302 CD47 CD55 CD58 CD59 CD63 CD74 CD82 CD83 CDA CDC40 CDC42BPB CDC42SE1 CDCA2 CDCA7 CDCA7L CDK18 CDKN1B CDKN2B CDKN2C CDON CDV3 CEACAM1 CEBPA CENPC CENPF CENPI CEP112 CEP120 CEP126 CEP135 CEP170B CEP68 CEP72 CERCAM CES3 CETN2 CFL1 CFLAR CGAS CGNL1 CHAC1 CHAMP1 CHCHD10 CHCHD3 CHD9NB CHFR CHMP2B CHN2 CHRNB1 CHST15 CILK1 CITED4 CKAP4 CKB CLCF1 CLCN6 CLDN1 CLDN12 CLDN2 CLDN3 CLEC11A CLIC4 CLMB CLN5 CLTB CLU CLUH CMTM3 CMTM8 CMTR2 CNN3 CNNM1 CNNM2 CNOT12 COBLL1 COL12A1 COL13A1 COL16A1 COL22A1 COL4A1 COL4A2 COL6A1 COL6A2 COL9A2 COQ8A COQ9 CORO1A CORO1C COX15 COXFA4L3 CPEB2 CPM CPNE2 CPT1A CPVL CRACR2A CREB3L1 CREB5 CREG1 CRTAC1 CRYM CRYZ CSF1 CSF2 CSNK1E CSNK1G2 CSPG4 CSRNP2 CSRP2 CSTF1 CTNNB1 CTSE CTSF CTSH CTSS CX3CL1 CXCL1 CXCL11 CXCL14 CXCL2 CXCL3 CXCL6 CXCL8 CYB5R2 CYFIP2 CYP2U1 CYP3A5 CYP4X1 CYP51A1 CYTH1 CYTH2 CYTH4 DAG1 DAPP1 DBI DBNL DBP DCAF11 DCAF7 DCBLD2 DDA1 DDX5 DDX60 DDX60L DEF8 DEGS1 DEGS2 DENND1C DEPDC7 DEPP1 DEPTOR DFFB DGKB DHCR24 DHODH DHRS7B DHX40 DHX58 DIP2C DIPK1B DKK1 DMC1 DMD DNAJA1 DNAJA4 DNAJB2 DNAJC10 DNAJC15 DNMBP DNTTIP1 DOC2A DOC2B DOCK5 DOK7 DPF2 DPH1 DPH3 DPH5 DPY19L1 DPYSL3 DRAM1 DRD1 DSC2 DSG3 DST DTNA DTWD1 DTX3L DTX4 DUSP1 DUSP10 DUSP3 DUSP5 DVL1 DYM DYNC1I2 DYNLT3 DZIP3 EARS2 EBP EBPL ECE1 EDIL3 EDN1 EDN2 EEF1B2 EFNA3 EFNA5 EFNB2 EFR3A EGFR EHBP1L1 EHD1 EHD4 EIF3E EIF3L EIF4B EIF4E3 EIF4EBP2 EIF4G2 ELAPOR1 ELF3 ELF4 ELL2 ELMO2 ELOVL1 ELOVL5 EMC1 EML1 EML4 EMP1 EMP3 EMSY ENPP3 ENPP6 EPB41L4A EPDR1 EPHA4 EPHA7 EPHB2 EPHB3 EPHB6 EPHX1 EPHX3 EPN3 EPPK1 EPS15 EPS8 EPSTI1 ERAP1 ERBB3 ERCC2 EREG ERG28 ERI2 ERICH2 ERLIN1 ERRFI1 ESRP2 ETFB ETS1 ETS2 ETV1 ETV7 EVA1B EXT1 EXTL2 F2RL1 F3 FABP5 FADS1 FADS2 FAIM2 FAM107B FAM110B FAM110C FAM131B FAM168A FAM177A1 FAM216A FAM219A FAM222A FAM234A FAM234B FAM241A FAM3C FAM3D FAM50A FAM53B FAM86B1 FAM89B FAM8A1 FARP1 FARSA FARSB FAS FBL FBP1 FBXL2 FBXO4 FDFT1 FDPS FER FERMT1 FEZ2 FFAR4 FGD6 FGF2 FGF20 FGF3 FGFBP1 FHL2 FIBCD1 FITM2 FKBP10 FLNA FLNB FLRT3 FMNL3 FMO5 FMOD FN1 FNDC3B FNDC4 FNTA FOXA1 FOXA3 FOXD2 FOXM1 FOXO1 FOXRED2 FRAT2 FRMD4B FRMD5 FRMD6 FRY FSIP2 FSTL1 FSTL3 FURIN FUT8 GABRE GALM GALNT1 GALNT12 GAMT GAS2L3 GBP4 GCAT GCH1 GCHFR GCLM GCNT1 GCNT2 GDA GDF15 GDPD5 GEMIN4 GEMIN5 GFPT2 GJA3 GJB2 GJB3 GJB4 GK GKAP1 GLIPR2 GLP1R GLS GLS2 GLUL GM2A GMPR GMPR2 GNAI2 GNAI3 GNB5 GNL3 GOLGA7B GOLM1 GORAB GPAT3 GPAT4 GPC4 GPHN GPI GPR137 GPR176 GPRIN1 GPRIN2 GPRIN3 GPSM1 GPX2 GPX3 GPX4 GPX8 GRAMD1B GRAMD2A GRAMD2B GRB10 GREB1L GRINA GRIPAP1 GRK3 GSDMA GSTM4 H2AX H3-3B HABP4 HADH HAPLN3 HAS2 HBEGF HDAC9 HDHD5 HDX HELZ HELZ2 HES6 HGSNAT HHLA2 HID1 HIVEP1 HIVEP2 HK2 HLA-F HMGA1 HMGA2 HMGCS1 HMGN3 HMOX1 HNRNPA1 HOMER3 HOOK1 HOXA4 HOXA9 HPDL HPSE HSD17B12 HSD17B7 HSD3B7 HSDL1 HSF2 HSPA4L HSPB1 HSPD1 HSPG2 HSPH1 HYI ICAM1 ICAM2 IDH2 IDI1 IFI6 IFIH1 IFIT3 IFNAR1 IFNAR2 IFNE IFNGR1 IFNGR2 IFNLR1 IFRD2 IGFL4 IGSF3 IGSF9 IKBKB IKBKE IKBKG IKZF2 IL13RA1 IL18R1 IL1A IL1B IL1R2 IL1RAPL1 IL23A IL2RG IL32 IL34 IL4R IL6R IL6ST IMP4 IMPA2 IMPDH1 INA INHBB INO80C INPP5E INPPL1 INSIG2 INTS2 IPMK IPO5 IQCJ-SCHIP1 IQSEC1 IRAK2 IRF1 IRF5 IRF8 IRS2 ITGA1 ITGA2 ITGA3 ITGA7 ITGAM ITGAV ITGB1 ITGB5 ITGB6 ITGB8 ITM2C ITPKB ITPR3 ITPRIP ITPRIPL2 ITSN2 IVNS1ABP JAG1 JAK1 JAK2 JARID2 JAZF1 JMY JOSD1 JPT2 JUN JUNB KALRN KANTR KAT2B KAT7 KATNAL1 KBTBD2 KBTBD6 KBTBD7 KCNAB2 KCNE3 KCNF1 KCNH2 KCNK1 KCNMB4 KCNN4 KCNQ1 KCTD11 KCTD13 KCTD9 KHSRP KIAA0513 KIAA1549L KIF11 KIF12 KIF2A KIF3C KIFAP3 KLC3 KLF12 KLF2 KLF4 KLF6 KLF7 KLHL11 KLHL2 KLHL25 KLHL29 KLHL5 KLK1 KLK7 KPNA1 KRT15 KRT16 KRT17 KRT6A KRT6B KRT7 KRT80 KRT86 L1CAM L2HGDH L3MBTL4 LACC1 LACTB LAD1 LAMA3 LAMA4 LAMA5 LAMB3 LAMC1 LAMC2 LARGE1 LARP1 LARP6 LAYN LBH LCA5 LCN15 LDLRAD4 LEPROT LGALS1 LGALS9 LGALS9B LGALS9C LHFPL2 LHX5 LIAS LIF LIMD1 LIMK2 LIMS1 LIPE LIPG LIPH LMBRD2 LMO4 LMO7 LONRF3 LOXL2 LPAR2 LPCAT2 LPCAT3 LPGAT1 LPIN1 LPIN2 LPXN LRCH1 LRCH3 LRIG1 LRP4 LRP5 LRPPRC LRRC1 LRRC49 LRRC75B LRRC8A LRRC8D LRRFIP1 LRRFIP2 LSS LTA4H LTBP1 LYN LYPD3 LYRM1 LYST LYZ MACF1 MACROD1 MADD MAFF MALL MALT1 MAMDC2 MAMLD1 MAN1A1 MAOB MAP1B MAP3K1 MAP3K6 MAP4 MAP4K2 MAP4K4 MAP7D1 MAPK11 MAPK8IP1 MAPKAPK2 MARCHF2 MARCHF3 MARCHF9 MARCKS MARK1 MARS1 MARS2 MATN2 MBD5 MBNL3 MBOAT2 MCCC1 MCL1 MCRIP2 MDFI MDFIC MDH2 ME1 MEAK7 MED15 MEN1 MERTK MET METTL16 MEX3D MFGE8 MFHAS1 MFSD12 MGAT4B MGAT5 MGRN1 MGST1 MICAL1 MICAL2 MICAL3 MICALL2 MITD1 MKI67 MLXIPL MMACHC MMD MMP1 MMP10 MMP14 MMP7 MMP9 MNMIP1 MOCS1 MORC4 MOSPD2 MPHOSPH9 MPI MPZL1 MPZL2 MRC2 MROH1 MROH6 MRPL30 MRPS35 MRRF MRTFA MSANTD3 MSMO1 MSN MT-ND1 MT-ND4 MT1E MTFR1L MTMR11 MTSS1 MTSS2 MTURN MUC5B MVB12B MVD MXD3 MXI1 MXRA5 MXRA7 MYB MYC MYEOV MYH15 MYL12A MYL6 MYLIP MYO1E MYO6 N4BP1 N4BP3 NABP1 NAGK NAT10 NAV2 NAV3 NBR1 NCAPD2 NCEH1 NCK1 NCKAP5 NCOA7 NDC1 NDUFAF4 NDUFB5 NECAB3 NECAP2 NEDD4L NEDD9 NEU3 NEURL3 NFAM1 NFATC3 NFE2L1 NFE2L2 NFE2L3 NFIA NFIC NFKB1 NFKB2 NFKBIA NFKBIB NFKBIE NFKBIZ NFX1 NHLRC1 NHS NHSL1 NIBAN1 NIN NINJ1 NIPAL3 NIPSNAP2 NKRF NLE1 NMI NNT NOB1 NOCT NONO NOP16 NOTCH1 NOTCH3 NOTUM NOXO1 NPC1 NPLOC4 NPM1 NQO1 NR0B2 NR1D2 NR1H3 NRAS NRBP2 NRCAM NRP1 NSDHL NSUN7 NT5C3B NT5E NTHL1 NTMT1 NTN4 NUAK1 NUCB2 NUDT4 NUMA1 NUP210 OAS1 OAS3 OASL OCIAD2 OCRL ODC1 OGDH OGDHL OLFM1 OLFML2A OPLAH OPTN ORC1 ORMDL2 OSBPL3 OSBPL9 OSMR OXGR1 OXR1 OXTR P2RY1 P2RY2 P4HA2 P4HTM PA2G4 PAAF1 PABIR1 PABPC1 PACS1 PADI2 PAICS PAIP2B PALD1 PALLD PANX1 PAPLN PAQR5 PARD3B PARP1 PARP12 PARP14 PARP3 PARP8 PARVA PATJ PATZ1 PBX4 PCBP4 PCCA PCDHGA11 PCED1B PCGF3 PCK1 PCP4L1 PCSK6 PCYT1A PDCD4 PDE12 PDE4B PDE4D PDE6D PDGFA PDGFB PDGFC PDHA1 PDIA2 PDIK1L PDK2 PDK4 PDLIM4 PDLIM5 PDLIM7 PDP1 PDZRN3 PEA15 PELI2 PER2 PERP PEX11A PEX5 PFKFB3 PFKM PGCKA1 PGP PGPEP1 PHACTR3 PHB2 PHF11 PHF3 PHLDA3 PHLDB2 PHLPP1 PHTF1 PHTF2 PI3 PICALM PIEZO1 PIGA PIGZ PIK3AP1 PIK3CD PIK3IP1 PINK1 PIP4K2A PIP5K1B PITPNC1 PJA1 PKDCC PKIA PKIB PKP1 PKP2 PKP4 PLA2G12A PLA2G4C PLA2G4F PLA2G6 PLA2R1 PLAT PLAU PLB1 PLCH1 PLCH2 PLCL2 PLD1 PLD2 PLEC PLEK2 PLEKHB1 PLEKHG1 PLEKHG3 PLEKHG6 PLEKHN1 PLK2 PLPP1 PLS3 PLSCR3 PLXNA1 PLXNA3 PM20D2 PMAIP1 PMEPA1 PML PMP22 PNMA1 PNMA2 PNPLA3 PNPLA8 PNPO PNRC2 PODXL POGK POLG2 POLR1B POLR1E POMGNT1 POMP POMT2 PON2 POU2F3 PPARA PPARGC1B PPAT PPFIBP1 PPFIBP2 PPID PPM1L PPP1CC PPP1R12C PPP1R1B PPP1R2 PPP2CB PPP2R5B PPP3CA PPP4C PRDM1 PRDM8 PREPL PRIM1 PRKAB1 PRKAB2 PRKACB PRKCG PRKD1 PRKG2 PRMT2 PROM1 PROM2 PROX1 PRPF19 PRR15L PRR7 PRSS12 PRSS2 PRUNE1 PRXL2B PSAPL1 PSAT1 PSMA4 PSMB10 PSMD1 PSMD14 PSME1 PSME2 PSME4 PSTPIP2 PTAFR PTBP3 PTDSS1 PTGER4 PTGR2 PTK7 PTPN21 PTPRM PTPRN2 PTPRU PXDC1 PXK QKI QPCT RAB11A RAB11FIP4 RAB17 RAB20 RAB22A RAB26 RAB29 RAB32 RAB3A RAB40B RAB40C RAB4A RAB8B RAB9A RABIF RAC1 RAC2 RAET1L RAI2 RALA RALGAPA2 RAMP1 RAP1B RAP2B RAPGEF1 RAPGEF5 RAPH1 RASEF RASGEF1A RASGRF2 RASL10B RASSF10 RASSF4 RASSF9 RBBP8 RBM47 RBP1 RCC1 RCHY1 RCOR2 RDH11 RECQL REEP3 RELB REPIN1 REV3L REXO5 RFK RFLNA RFX5 RGMB RGS7 RHBDF1 RHBDF2 RHCG RHOB RHOBTB1 RHOBTB2 RHOC RHOQ RHOU RHOV RIC8A RIGI RIPK1 RIPOR1 RIPPLY3 RMI1 RNASET2 RND1 RNF19A RNF19B RNF207 RNF213 RNFT1 ROBO1 RORC RPL13A RPL15 RPL18 RPL19 RPL21 RPL22 RPL23A RPL3 RPL4 RPL6 RPL7 RPL7A RPLP0 RPRD2 RPS10 RPS2 RPS27 RPS29 RPS3 RPS3A RPS6 RPS6KA3 RPS6KC1 RPSA RPSA2 RRAGD RRAS RRM1 RRM2 RSBN1 RSBN1L RSL1D1 RSU1 RTCB RTN4 RTN4R RUBCNL RUMY4 RUVBL2 RXFP4 S100A10 S100A11 S100A16 S100A3 S100A6 SACK1B SALL2 SAMD4A SAMD9 SAMD9L SAMM50 SATB1 SBDS SBNO2 SCAI SCAP SCARA3 SCD5 SCEL SCFD2 SCIN SCMH1 SCNN1A SCP2 SCYL2 SDC4 SDCBP SDCBP2 SDCCAG8 SDHA SDR16C5 SEC14L2 SECTM1 SELENBP1 SELENOK SEMA3C SEMA4C SEMA4G SEMA5A SEMA7A SEPTIN11 SEPTIN8 SERPINA1 SERPINA4 SERPINA5 SERPINB1 SERPINB2 SERPINB5 SERPINB6 SERPINB8 SERPINB9 SERPINE2 SERTAD4 SESTD1 SETDB2 SF3B3 SFI1 SFN SFXN2 SFXN4 SGK1 SGK2 SGMS2 SGO1 SGPL1 SGPP2 SH2D4A SH3BGRL3 SH3BP2 SH3D19 SH3GLB1 SH3KBP1 SH3PXD2B SH3RF2 SH3TC1 SH3YL1 SHC2 SHH SHMT1 SIAE SIDT2 SKIL SLC12A8 SLC15A4 SLC16A10 SLC16A14 SLC16A3 SLC16A4 SLC16A5 SLC19A1 SLC1A1 SLC1A4 SLC22A23 SLC22A4 SLC25A19 SLC25A24 SLC25A38 SLC25A42 SLC25A43 SLC25A5 SLC25A6 SLC29A4 SLC2A12 SLC2A6 SLC30A4 SLC31A2 SLC35F2 SLC35G2 SLC35H1 SLC38A11 SLC38A3 SLC38A5 SLC39A13 SLC41A2 SLC46A1 SLC4A3 SLC4A4 SLC4A8 SLC5A2 SLC5A6 SLC60A1 SLC66A3 SLC71A2 SLC8B1 SLC9A2 SLC9A3 SLC9A7 SLC9D1 SLMAP SMAD3 SMAD6 SMAD7 SMAD9 SMARCA1 SMARCD2 SMARCD3 SMCO4 SMG9 SMIM29 SMIM3 SMOC1 SMOC2 SMURF1 SMURF2 SMYD2 SNAI2 SNAP23 SNED1 SNTB1 SNX10 SNX21 SNX27 SNX30 SNX9 SOCS2 SOD2 SOD3 SOS2 SOWAHA SOX12 SOX13 SP100 SPAG1 SPAG5 SPAG9 SPECC1 SPHK2 SPIB SPIRE1 SPIRE2 SPNS2 SPNS3 SPON2 SPPL2A SPRYD3 SQLE SQOR SQSTM1 SRD5A3 SRGAP3 SRPK1 SRPX2 SRSF10 SS18 SSH2 SSUH2 ST3GAL1 ST6GALNAC2 ST6GALNAC4 ST8SIA1 STAM2 STAP2 STARD13 STARD3 STAT3 STAT5A STAT5B STEAP1 STEAP2 STK10 STK17A STK17B STK26 STMN3 STOX2 STRADB STS STX3 STX4 STX7 STXBP3 STXBP6 SUCLG1 SUCLG2 SULT1B1 SUSD1 SUSD3 SVIL SVOPL SYBU SYDE2 SYK SYNGR1 SYNGR2 SYNGR3 SYNJ2 SYNPO SYT1 SYT9 SYTL4 SYTL5 TACC1 TAFA5 TAGLN3 TANGO2 TANK TAOK2 TAPBPL TAX1BP1 TAX1BP3 TBC1D10A TBC1D15 TBC1D17 TBCB TBL1X TCEA1 TCEA3 TCF7 TCFL5 TCIM TCP1 TDRD7 TEDC1 TENT5C TEP1 TERF2IP TERT TES TESMIN TEX2 TFAP2C TFAP4 TFCP2L1 TFDP2 TFF1 TFF3 TFPI TGFB3 TGFBR1 TGFBR3 TGFBRAP1 TGIF1 TGM2 THBS1 THNSL1 THRA THSD1 THSD4 TIAM2 TIGD1 TK2 TLCD1 TLCD5 TLE2 TLR2 TLR3 TLR4 TLR5 TLR6 TM2D2 TM4SF1 TMC6 TMCC1 TMCC3 TMEM132A TMEM132B TMEM135 TMEM154 TMEM176A TMEM176B TMEM192 TMEM219 TMEM229B TMEM33 TMEM35B TMEM39B TMEM41B TMEM50A TMEM8B TMEM92 TMEM94 TMOD3 TMPRSS13 TMPRSS4 TMPRSS5 TMSB10 TMSB4X TMT1A TMT1B TMTC2 TNC TNFAIP1 TNFAIP2 TNFAIP3 TNFAIP8 TNFRSF10B TNFRSF10C TNFRSF11A TNFRSF11B TNFRSF12A TNFRSF14 TNFRSF19 TNFRSF1B TNFRSF21 TNFRSF9 TNFSF10 TNFSF13 TNFSF15 TNFSF4 TNIK TNIP1 TNIP2 TOMM20 TOMM34 TOMM70 TOP2A TOP6BL TOX3 TP53I11 TP53INP2 TPBG TPD52L1 TPD52L2 TPM1 TPM4 TPMT TPPP TPRG1 TPRN TRADD TRAF1 TRAF3 TRAF4 TRAFD1 TRAP1 TRAPPC10 TRIB1 TRIB2 TRIM16 TRIM2 TRIM21 TRIM29 TRIM47 TRIP4 TRPM5 TRRAP TSHZ1 TSPAN11 TSPAN15 TSPAN17 TTC22 TTC9 TTPA TUBA1A TUBA1C TUBB2A TUBB3 TUBB6 TUT4 TWF2 TXNRD1 TYK2 TYMP UBA3 UBA7 UBASH3B UBE2D1 UBE2E2 UBE2Z UBLCP1 UBXN10 UCHL3 UCP2 UEVLD UNC13A UNC13B UNC93A UPF1 UPP1 UQCC1 UQCRC2 USP12 USP14 USP30 USP31 USP53 USP54 UXS1 VASH2 VCAM1 VCAN VCL VEZT VHL VIM VIPR1 VLDLR VMP1 VNN1 VRK2 VSTM5 WARS1 WASF1 WDFY2 WDR11 WDR12 WDR44 WDR45B WDR77 WFDC3 WFS1 WIPF1 WNT10A WNT4 WNT7A WWC2 XAF1 XKRX YIPF1 YJU2 YKT6 YWHAZ ZBED2 ZBTB1 ZBTB20 ZBTB38 ZBTB46 ZC2HC1A ZC3H12A ZDHHC11B ZDHHC2 ZDHHC3 ZFAND5 ZFP1 ZFP36L1 ZFP36L2 ZG16B ZGPAT ZHX1 ZHX3 ZKSCAN1 ZMIZ2 ZMYM3 ZNF140 ZNF219 ZNF239 ZNF267 ZNF287 ZNF395 ZNF44 ZNF511 ZNF532 ZNF592 ZNF595 ZNF629 ZNF639 ZNF641 ZNF687 ZNF697 ZNF703 ZNF747 ZNF792 ZNF821 ZNF850 ZNRF3 ZP3 ZSCAN22 ZSWIM4
